Gene lists read by software from the paper's tables and supplementary files (Rummagene). Names were converted to human gene symbols, whatever the organism studied; row order is not kept.

Genes (110): F10, PLAU, PPARD, PDE4D, RORA, FABP3, VDR, SIGMAR1, PGR, ADRB1, PDE4B, PTPN6, GABRA1, HCRTR1, PTPN2, MDM2, SLC6A3, PTGIR, FABP4, PRKCH, CHRM1, MAPK3, TOP2A, HSD11B1, S1PR1, F2, PTGFR, ACHE, SLC6A4, NR1I3, PDE4A, ESR1, PREP, TERT, ITGB2, SHBG, HIF1A, IDO1, HTR2A, DHCR7, PIM1, CYP51A1, ICMT, ATP12A, TBXAS1, NPC1L1, GLRA1, AKR1B10, PTGER2, MDM4, NR1H3, PLA2G1B, FABP5, PTGS1, CHRM2, PTPN11, PTGER4, PTGDR, GABRA3, FDFT1, ACP1, SCN5A, PPARG, SREBF2, SERPINA6, CHRM3, HCRTR2, HMGCR, CYP17A1, PDE4C, CES2, S1PR3, CYP19A1, NOS2, BCHE, GC, CCR1, DGAT1, G6PD, POLB, CDK6, FABP1, PTGES, SRD5A2, CYP2C19, PTGER1, UGT2B7, NR3C2, PPARA, SMO, SHH, TOP1, AR, ICAM1, NR3C1, GNRHR, NR1H2, CXCR3, PTPN1, ADORA3, RORC, PIM3, ESR2, ADRA1B, PTGER3, CDK4, METAP1, PTPRF, SQLE, SLC6A2
Column: Supplementary_Data1.xlsx-Sheet1-Unnamed_1

Genes (31): S1PR3, GABRA3, HTR2A, SCN5A, TERT, CDK6, PGR, GNRHR, CHRM3, ADRB1, AR, CHRM1, FABP3, PTGS1, CHRM2, CDK4, IDO1, GABRA1, ADORA3, NPC1L1, ADRA1B, BCHE, CYP19A1, TOP2A, HCRTR1, CYP2C19, PTGER3, PLAU, HCRTR2, FABP5, SMO
Column: Supplementary_Data2.xlsx-Sheet1-Unnamed_1

Genes (325): SNCAIP, POGLUT3, BEST3, ELAPOR1, GREM2, ABCC12, SDC1, IQSEC2, RGS4, CABP4, MMP14, AREG, PXDN, PGBD5, HOXB3, HS3ST2, FAM241B, GPR68, ISLR2, LMO7, RARRES2, STX1A, EPHA8, AGTR1, POM121L2, TNFRSF11B, CLEC2B, DLGAP1, AGBL4, CYP2E1, BNC2, MTHFD2, MYO1G, THEM5, RELL2, KCNS1, ADAMTS15, PCDHGB4, CLEC18C, SP6, HOXD12, FNDC11, CDHR2, STEAP2, PLEKHG5, PTX3, HOXB9, NMB, HOXC10, SLC46A2, BICDL1, MMP2, CD276, EPN3, KCNC4, ITGB3, CORO2A, SINHCAF, DNAJA4, ACTL6A, TIMP4, ANK1, TREML2, FOLR3, TSPAN6, FAP, NLRP11, BFSP1, CEP170B, RARRES1, RBP1, PAK6, TENM2, EMILIN2, CD70, GATA3, FCN3, ZNF560, SERPINA5, CETP, HOXB5, MARVELD1, KLC3, SLAMF6, ACP7, ABCC3, PCOLCE, EVC2, NCDN, ABCC8, ANXA2, FCGR2B, PPL, EMP3, SH3RF2, P3H2, PTPRN, ANO4, PHETA2, HTR6, RAB38, CATSPER1, PHLDA2, TAC4, CD151, HOXA13, CHST1, ABCA13, AKNAD1, ARSJ, YWHAG, LAMB1, C1RL, SERPINE1, SLC43A3, COL6A2, SLC25A22, MICAL2, CNTN3, TMEM100, PDPN, TAGLN2, PPM1L, FBXO39, SLC16A3, MYH13, AEBP1, KHDRBS2, CXCL13, OSMR, CDH16, CD300E, SLC40A1, CLEC5A, NELL1, EGFLAM, C2CD4C, TNNT1, EEF1A1, SYN3, LOXL4, BGN, COL22A1, PLCH1, EMILIN1, CERCAM, SLC2A10, MYD88, VWA7, FABP5, CD248, MDK, TRABD2A, RAB15, KIAA0040, HAS1, MSTN, LOXHD1, CDCP1, IL2RB, FMOD, PLBD1, MSN, SERPINH1, PANX2, SH2D5, SYT5, CACNB2, SPON2, FERMT1, IKBIP, LRRC73, SPINK9, POSTN, RUNX1, FXYD5, NXF3, PTPRN2, CLSTN2, LPA, LMTK2, TIMP1, SEZ6L2, CCDC73, AACS, MMP11, CTNNA3, IGFBP4, KRT1, CHST9, EFEMP2, NKG7, PDLIM4, HOXB2, STEAP3, MCTP1, CALCRL, FN1, IGFBP2, STEAP1, IQSEC1, RIPOR3, IFI44L, PRR33, ITPKA, TTC22, CMKLR2, PDE6H, SLIT2, PRRG3, KCNH6, HOXD11, CLCF1, TNFRSF9, CD1D, B3GNT4, EVPL, COL6A1, TOLLIP, F2RL2, HOXB7, C1orf226, SDR16C5, TMTC1, MRC2, ZIC4, HOXC11, KRT31, GPR39, PDIA4, RUNDC3B, CREB3L3, BMP1, MMP13, NSUN7, TCEAL6, C5orf46, PAK1, HOXC13, ADRA1B, BCL3, PDLIM1, RPE65, RGS14, CHI3L1, CAMK4, HOXC6, MRAP2, S100A8, PTPN7, GPR84, VENTX, COL5A1, ADM, TMEM171, TNIP3, GATA4, SH2D4A, LILRA6, ETV4, MMP19, HMGA2, NRXN3, MASP1, DOK2, NIPAL1, CRYGN, CLDN16, TMEM233, ANTXR2, SYT12, TNFRSF12A, FBXO27, LYNX1, CA9, KLK10, TSHR, CYGB, GPRASP1, RETN, KLK5, SOCS1, BARD1, CYP1A1, ZNF540, PTK2B, HK3, DPP10, LAX1, ITGA5, VGLL2, DENND2D, OR4N2, HTRA4, SYNJ2, MYO15A, WNT8A, EN2, LILRB3, PTPN4, SACK1F, LOX, PLK2, LOXL1, MAML2, MXRA5, TREM1, NXT2, SMAGP, LINGO2, HS3ST3A1, EN1, IRX3, C1QTNF1, VSTM2L, LRRC15, AOC1, TGFBI, LBHD2, TNFSF14, RNF135, COL8A1, RAB27A, HOXD10, APCDD1L
Column: Supplementary_Data3.xlsx-COX_95-Table_SIII_Prognosis-related_genes_of_GBM_patients_identified_by_Univariate_Cox_regression_analysis

Paper: PMC11484536
